Source: Rummagene, which extracts columns of genes from supplementary tables. Genes are given as human symbols even where the study used another organism, and not in the table's order.

Genes (10): ATF5, AURKA, FOXM1, GADD45A, GAPDH, IGFBP2, MMP1, PIR, TCEAL1, TRIP13
Column: 1471-2407-5-7.nxml--Genes
Caption: at the mRNA level, which appeared on the microarray, we chose representative genes (Table **1**)  The primers used for real-time RT-PCR analysisATF5Cyclin A2Fas/Apo-1FOXM1GADD45IGFBP2uPAKi-67p21WAF1p27KIP1PIRMMP1STK6SurvivinTRIP13GAPDHβ-actin

Paper: PMC548501
